Paper: PMC13684023
Gene lists read by software from the paper's tables and supplementary files (Rummagene). Names were converted to human gene symbols, whatever the organism studied; row order is not kept.

Column: v1.xml-Table_2-No
Genes (11): C2, C7, C5, BBS9, C4A, C12orf57, SUPT20H, C3, C9, PLAC8, C6

Column: v1.xml-Table_3-Compound; v1.xml-Table_4-Compound; v1.xml-Table_5-Compound; v2.xml-Table_2-No; v2.xml-Table_4-Compound; and 2 more
Genes (12): C7, C3, BBS9, C6, C9, PLAC8, SUPT20H, TBL1XR1, C5, C12orf57, C2, C4A
